Gene lists read by software from the paper's tables and supplementary files (Rummagene). Names were converted to human gene symbols, whatever the organism studied; row order is not kept.

Genes (7): IL2 IL4 SLC36A1 SLC38A2 SLC6A20 SLC7A6 SLC9A3
Column: 40104_2024_Article_998.nxml-Table_2-Gene

Paper: PMC10921597
